Paper: PMC9314295
Gene lists read by software from the paper's tables and supplementary files (Rummagene). Names were converted to human gene symbols, whatever the organism studied; row order is not kept.

Column: 18_2022_4443_MOESM6_ESM.docx-1-Target
Caption: Supplementary file6 (DOCX 14 KB)
Genes (16): BIRC3 BIRC5 BRCA1 CDH1 CDK6 CDKN1A DICER1 GADD45A GAPDH SNAI1 STAT1 TWIST1 VIM ZEB1 ZEB2 ZMAT3
